Source: Rummagene, which extracts columns of genes from supplementary tables. Genes are given as human symbols even where the study used another organism, and not in the table's order.

Genes (11): CDKAL1, CDKN2A, FTO, HHEX, IGF2BP2, IRS1, KCNJ11, KCNQ1, PSMD6, SLC30A8, TCF7L2
Column: JDI-13-201-s001.docx-0-Gene
Caption: risk allele with the effect size (the natural log of the odds ratios) (Table **S1**)  Table S1 | Information of selected genotyped genetic variants in the present study Table S2 | Clinical characteristics of the three groups according to the total genetic risk score (T‐GRS) of 13 SNPs in patients with type 2 diabetes Table S3 | Clinical characteristics of haplogroup B and non‐B in patients with type 2 diabetes Table S4 | Clinical characteristics of haplogroup D and non‐D in patients with type 2 diabetes Table S5 | Clinical characteristics of haplogroup F and non‐F in patients with type 2 diabetes Table S6 | Clinical characteristics of haplogroup M and non‐M in patients with type 2 diabetes Table S7 | Clinical characteristics of insulin user vs. non‐insulin user in patients with type 2 diabetes  Click here for additional data file

Paper: PMC8756312
